Paper: PMC10920996
Gene lists read by software from the paper's tables and supplementary files (Rummagene). Names were converted to human gene symbols, whatever the organism studied; row order is not kept.

Column: CAS-115-723.nxml-TABLE_2-Enzyme
Genes (9): RBM15, METTL3, ALKBH5, YTHDC2, VIRMA, METTL14, WTAP, YTHDC1, FTO
